Paper: PMC9196909 (part 3 of 4)
Source: Rummagene, which extracts columns of genes from supplementary tables. Genes are given as human symbols even where the study used another organism, and not in the table's order.

Column: Table1.XLSX-UP_High_aSyn_Neuron_vs_ESC-Ensembl_ID
Caption: Click here for additional data file
Genes (1899): AASDHPPT ABAT ABCA1 ABCA10 ABCA3 ABCC9 ABHD14A-ACY1 ABI2 ABLIM3 ACAP3 ACKR1 ACKR3 ACOX3 ACTR1B ACVR2A ACYP2 ADAM20 ADAM23 ADAM32 ADAMTS6 ADAMTS9 ADAMTSL1 ADARB2 ADGRA1 ADGRB3 ADGRG1 ADGRL2 ADGRL3 ADGRV1 ADRA1A AFDN AFF2 AFF3 AFF4 AGAP2 AGBL3 AGBL4 AGO3 AGO4 AGPAT4 AHCYL2 AHI1 AIM2 AK8 AK9 AKAP11 AKAP6 AKAP9 AKR1C1 AKT1 AKT3 ALDH5A1 ALK AMER2 AMER3 AMPH AMY2B ANGPTL1 ANK3 ANKAR ANKFN1 ANKH ANKMY1 ANKRD12 ANKRD26 ANKRD36 ANKRD36B ANKRD36C ANKRD44 ANKRD46 ANKRD6 ANKS1B ANKUB1 ANTXR1 ANTXR2 AP1M1 APBA1 APBA2 APBB1 APC APC2 APLP1 APOLD1 APPBP2 APPL2 ARFGAP3 ARHGAP21 ARHGAP32 ARHGAP33 ARHGAP5 ARHGEF11 ARHGEF12 ARHGEF6 ARHGEF7 ARHGEF9 ARID2 ARID4A ARID4B ARID5B ARIH1 ARK2C ARL15 ARL2BP ARL3 ARL4D ARMC2 ARMCX3 ARMH1 ARMH4 ARNT2 ARPP21 ARRDC3 ARRDC4 ARSD ARX ASAP2 ASCL1 ASH1L ASRGL1 ASTN1 ASXL1 ASXL3 ATAD2B ATAT1 ATCAY ATE1 ATF2 ATF6 ATF7IP ATG2B ATL1 ATOSA ATOSB ATP11B ATP2B2 ATP2B4 ATP6V0A1 ATP6V0E2 ATP6V1B1 ATP8A1 ATP9A ATRNL1 ATXN1 ATXN7L3B AUTS2 AVIL AXDND1 B3GALT2 B4GALNT1 BACH2 BAHCC1 BAIAP2 BASP1 BAZ2B BBIP1 BCL11B BCL2L2-PABPN1 BCL6 BCL7A BCL9 BCLAF3 BCORL1 BEGAIN BICC1 BLTP1 BLZF1 BMERB1 BMI1 BMPR1B BMPR2 BNIP3L BOC BRAF BRD1 BRD10 BRINP2 BRINP3 BRWD1 BSDC1 BSN BTBD10 BTBD8 BTBD9 BTG1 BTG2 BTN2A1 C12orf60 C12orf76 C14orf132 C19orf18 C1QTNF7 C2CD5 C2orf42 C2orf72 C2orf80 C6orf118 C9orf72 CA2 CAB39L CACFD1 CACNA1C CACNA1D CACNA1E CACNB1 CACNB3 CACNG2 CACNG4 CACNG7 CADM1 CADM3 CADM4 CADPS CALCOCO1 CAMK2A CAMK2B CAMK2D CAMK2N1 CAMK2N2 CAMSAP1 CAMSAP2 CAMTA1 CAPN2 CAPN7 CASD1 CASK CBFA2T2 CBFA2T3 CBX4 CBX8 CC2D2A CCDC102B CCDC146 CCDC149 CCDC167 CCDC171 CCDC184 CCDC191 CCDC196 CCDC28B CCDC3 CCDC30 CCDC50 CCDC7 CCDC82 CCDC85A CCDC88A CCDC92 CCNG2 CCNH CCNI CCNT2 CCPG1 CCSAP CCSER1 CCSER2 CD226 CD47 CDC42EP4 CDH10 CDH11 CDH12 CDH18 CDH2 CDH20 CDH23 CDH4 CDH7 CDH8 CDK17 CDK19 CDK5R1 CDKL1 CDKN1B CDKN1C CDKN2D CDO1 CELF2 CELF3 CELF4 CELF5 CELSR2 CEP112 CEP170 CEP290 CEP85L CEP97 CERKL CERS6 CFAP251 CFAP299 CFAP36 CFAP44 CFAP54 CFAP70 CGGBP1 CHD2 CHD3 CHD9 CHGB CHIC2 CHKB CHL1 CHMP3 CHN1 CILK1 CIRSR CKB CLASP1 CLASP2 CLCN3 CLGN CLIP1 CLIP2 CLIP3 CLIP4 CLK1 CLMN CLSTN2 CLVS1 CLVS2 CNGB1 CNIH2 CNKSR2 CNOT6L CNPY1 CNR1 CNRIP1 CNTFR CNTN2 CNTN3 CNTN4 CNTN5 CNTN6 CNTNAP2 CNTNAP4 CNTNAP5 CNTRL COL22A1 COL24A1 COL2A1 COLQ COMMD6 COPG2 CORO2B CPB2 CPE CPEB2 CPEB3 CPEB4 CPLANE1 CPLX2 CRACD CRADD CRB1 CRB2 CREB5 CREBRF CRIP2 CRMP1 CROT CRTC3 CRYZL1 CSAD CSGALNACT2 CSMD1 CSMD3 CSNK1E CSRNP2 CSRNP3 CSTPP1 CTIF CTNNA2 CTNND2 CTTNBP2NL CUBN CUEDC1 CUEDC2 CUL9 CXXC4 CYFIP2 CYP46A1 CYRIA CYTH1 CYTH2 DAAM1 DAB1 DACH1 DACT3 DAZAP2 DCAF10 DCAF5 DCAF7 DCC DCDC1 DCHS1 DCLK1 DCLK2 DCTN3 DCTN4 DCX DDHD2 DENND11 DENND1B DENND2A DENND4A DENND5B DENND6B DGKI DHX40 DICER1 DIO2 DIP2A DIP2C DISP1 DISP2 DISP3 DKK2 DLG2 DLGAP4 DLK1 DLL1 DLX1 DLX2 DLX5 DLX6 DMD DMTN DMXL2 DNAAF9 DNAH10 DNAH6 DNAI1 DNAI4 DNAJB1 DNAJB2 DNAJB9 DNAJC1 DNAJC12 DNER DNHD1 DNM3 DOC2B DOCK10 DOCK11 DOCK7 DOK6 DPF3 DPP6 DPY19L2 DPYD DPYSL2 DPYSL4 DPYSL5 DRC8 DSCAM DSCAML1 DTX1 DTX4 DUSP1 DUSP10 DUSP18 DUSP4 DUSP8 DYNC1I2 DYNC1LI2 DYNC2LI1 DYNLRB2 DYRK1A DYRK1B DYRK3 EBF1 EBF2 EBF3 EBF4 ECEL1 EDEM3 EEF1A2 EFCAB7 EFNB1 EFNB2 EFNB3 EFR3B EFS EGLN1 EGR2 ELAPOR1 ELAPOR2 ELAVL3 ELAVL4 ELFN1 ELMO2 ELOVL2 ELP4 EMID1 EML1 EML5 EML6 EMX2 ENC1 ENO2 ENOX1 ENPEP ENPP2 EPB41L1 EPB41L5 EPC1 EPCIP EPG5 EPHA3 EPHA4 EPHA5 EPHA7 EPHB1 EPHB2 EPM2AIP1 EPS8 ERBB4 ERBIN ESR2 ESRRG ETFDH EVL EXOC1 EXOC6 EYA4 EZH2 F5 FAM107B FAM110A FAM110B FAM117B FAM120B FAM13C FAM151B FAM171A1 FAM171B FAM217B FAM219A FAM219B FAM222A FAM227A FAM227B FAM228A FAM228B FAM229B FAM53B FAM89B FANK1 FAP FAT4 FAXC FBRS FBXL13 FBXL14 FBXL16 FBXL17 FBXL20 FBXL3 FBXL7 FBXO11 FBXO32 FCHSD2 FER FEZ1 FEZF2 FGF13 FGF14 FGF7 FGF9 FGFR3 FHIP2B FHL1 FHOD3 FIGN FIGNL2 FILIP1 FLRT1 FLRT3 FMN2 FMNL2 FMR1 FNBP1L FNDC3A FNDC5 FNIP2 FOCAD FOS FOXG1 FOXK1 FOXN4 FOXP2 FOXP4 FRMPD3 FRY FRYL FSD1L FSIP2 FSTL5 FUT8 FUT9 FXR2 FXYD6-FXYD2 FYN FYTTD1 FZD1 FZD3 FZD8 GAB2 GABRB1 GABRB2 GABRG2 GABRG3 GAD1 GAD2 GADD45G GAL3ST4 GALNT16 GALNT8 GALNTL6 GAP43 GAS1 GAS7 GBF1 GBX1 GDAP1 GDAP1L1 GDF11 GDI1 GDPD1 GIPR GKAP1 GLCCI1 GLI3 GLIS3 GLRB GLYATL2 GNAO1 GNAS GNAZ GNG2 GNG3 GOLGA6L10 GOLGA6L9 GOLGA7 GOLGA8A GOPC GP1BB GPC1 GPC2 GPCPD1 GPHN GPM6A GPR135 GPR137B GPR137C GPR153 GPR161 GPR162 GPR173 GPR85 GPRASP3 GPRIN1 GPSM1 GREB1L GREM2 GRIA1 GRIA2 GRIA3 GRID1 GRIK1 GRIK2 GRIK3 GRIP1 GRK4 GRK5 GRM3 GRM5 GRM7 GSDME GSK3B GSTA4 GSTM3 GSX2 GTF2A1L GTF2IRD2 GTF2IRD2B GUCY1A1 GUCY1A2 GUK1 H1-10 H2BC18 H2BC21 H2BC5 H2BC6 H6PD HBG2 HCFC2 HCN3 HCRT HDAC9 HECA HECTD2 HECTD4 HECW2 HERC1 HERC3 HES1 HES4 HES5 HES6 HEY1 HFM1 HGSNAT HHAT HIP1R HIPK2 HIPK3 HIVEP3 HMGCLL1 HOOK3 HP1BP3 HPCAL4 HS6ST2 HSD11B1L HSF2 HSPA12A HSPA1A HYCC2 HYDIN ICA1L ID4 IDH2 IDS IER5 IER5L IFIT5 IFT43 IFT81 IFT88 IGF2BP2 IGFBP5 IGSF1 IGSF11 IL1RAPL1 IL1RAPL2 IL6ST IL7 ILDR2 IMPG2 INA INAFM1 ING4 INSIG2 INSM1 INSYN2B INTS6L INTU INVS IP6K2 IPMK IPO9 IQCE ISL1 ISLR2 ITFG1 ITGB8 JAG1 JAK2 JAKMIP2 JAM2 JPH4 JUN JUNB KALRN KANSL1L KAT2B KAT6A KAT6B KATNAL1 KAZN KBTBD11 KCNAB3 KCNB1 KCNB2 KCNC1 KCND3 KCNH1 KCNH2 KCNH5 KCNH7 KCNH8 KCNIP1 KCNIP4 KCNJ3 KCNK10 KCNK2 KCNK3 KCNN1 KCNN3 KCNQ3 KCNRG KCTD1 KCTD16 KCTD18 KDM3A KDM5A KDM5B KDM6B KHDRBS3 KIAA0232 KIAA0408 KIAA0513 KIAA1328 KIAA1549 KIAA1549L KIAA1958 KIAA2012 KIDINS220 KIF1B KIF21A KIF21B KIF26B KIF27 KIF3A KIF5B KIF5C KIFAP3 KIRREL3 KLC1 KLF12 KLF7 KLHDC10 KLHDC8A KLHDC8B KLHL1 KLHL20 KLHL24 KLHL28 KLHL29 KLHL32 KLHL35 KLHL41 KLHL42 KLHL5 KLHL9 KMT2C KMT2E KMT5B KRCC1 KY L1CAM LAG3 LAMA4 LAMP5 LAMTOR3 LANCL2 LBH LCA5 LCOR LCORL LDB1 LDLRAD4 LEF1 LEMD1 LETM2 LFNG LGR5 LHFPL6 LHX1 LHX2 LHX5 LHX9 LIG4 LIMCH1 LIN7A LINGO2 LIX1 LIX1L LLGL1 LMBR1L LMF1 LMO1 LMO3 LNPEP LNPK LOC128125817 LONP2 LONRF2 LPGAT1 LPIN1 LRCH2 LRFN5 LRP12 LRP1B LRP2 LRP3 LRRC27 LRRC37B LRRC49 LRRC4B LRRC4C LRRC7 LRRIQ1 LRRN3 LRRTM4 LSAMP LUC7L3 LY6G5C LY6H LYG1 LYPLAL1 LYST LZTS1 MACIR MACO1 MACROD2 MACROH2A1 MACROH2A2 MAF MAFB MAGED1 MAGED2 MAGI2 MAGI3 MAML3 MAMLD1 MAN1A2 MANEAL MAP1A MAP1B MAP2 MAP2K4 MAP2K5 MAP3K2 MAP4K4 MAP4K5 MAP6 MAPK10 MAPK4 MAPK8 MAPK8IP2 MAPKBP1 MAPRE2 MAPRE3 MAPT MARCHF1 MARCHF6 MARCKS MARF1 MARK1 MASP1 MAST1 MATCAP1 MATCAP2 MBD5 MBIP MBNL2 MBOAT2 MCTP1 MDGA1 MEAF6 MECOM MECP2 MED13L MEF2C MEGF9 MEIS1 MEIS2 MEIS3 METRN METTL6 MEX3A MEX3B MFAP3 MGAM MGAT3 MGAT4A MIB1 MID1 MINDY3 MKRN3 MLC1 MLLT11 MLLT3 MLLT6 MMP16 MMP24OS MMRN1 MMUT MN1 MOAP1 MOK MON2 MORN4 MOXD1 MPDZ MPPED1 MPPED2 MSI1 MSI2 MTCL2 MTFR1L MTHFD2L MTMR3 MTMR4 MTMR6 MTSS1 MTTP MTURN MTUS1 MTUS2 MUC20 MVB12B MXD4 MXI1 MYCBP2 MYEF2 MYH7 MYO16 MYO5A MYO9A MYT1 MYT1L N4BP2L2 NAALAD2 NAALADL2 NACAD NALCN NARF NAV1 NAV3 NBAS NBEA NBPF1 NBPF11 NBPF12 NBPF14 NBPF15 NBPF20 NBPF8 NBPF9 NCALD NCAM1 NCAM2 NCAN NCKAP5 NCOA1 NCOA2 NCOA5 NCOA6 NCR3LG1 NDFIP1 NDNF NDRG4 NDST3 NDST4 NEDD4 NEDD4L NEFL NEFM NEGR1 NEK10 NEK7 NELL1 NELL2 NEO1 NETO2 NEURL1 NEUROG1 NEXMIF NF1 NFASC NFIA NFIL3 NFKB1 NHLH1 NICOL1 NIN NIPBL NKAIN2 NKAIN3 NKAIN4 NLGN1 NLGN2 NLGN3 NLRP1 NME7 NNAT NNT NOL4 NOL4L NOTCH1 NOVA1 NOVA2 NPAS3 NPM2 NPTXR NR1D2 NR2E1 NR2F1 NR2F2 NR4A2 NR4A3 NRCAM NREP NRG1 NRG3 NRIP1 NRP1 NRSN1 NRXN1 NRXN2 NRXN3 NSD2 NSD3 NSF NSG1 NSG2 NSMAF NTN1 NTN4 NTRK2 NTRK3 NUAK1 NUBPL NUDT3 NUMA1 NXPH1 NYAP2 OAF OLFM3 ONECUT2 OPRM1 OR2H2 ORC4 OSBPL6 OSBPL8 OSCP1 OTP OTX1 PABIR3 PACRG PACS2 PAFAH1B1 PAG1 PAIP1 PAK3 PAK5 PALLD PALM PAM PANK3 PAPPA PAPPA2 PARD3B PARP11 PARP16 PARP6 PAX6 PBRM1 PBX1 PBX3 PBX4 PCBP4 PCDH15 PCDH17 PCDH19 PCDH7 PCDH9 PCDHA6 PCDHA7 PCDHA9 PCDHGA10 PCDHGA11 PCDHGA12 PCDHGC5 PCF11 PCGF5 PCLO PCM1 PCMTD1 PCMTD2 PCNX4 PCSK1 PCSK1N PCSK2 PDCD4 PDE10A PDE1A PDE1C PDE4B PDE4D PDE4DIP PDE7B PDGFC PDIK1L PDLIM3 PDZD9 PDZRN4 PEG10 PELI2 PGAP1 PHACTR1 PHACTR3 PHC2 PHF2 PHF20L1 PHF21A PHTF2 PHYHIPL PI4KA PIAS1 PICALM PID1 PIGC PIK3C2B PIK3CA PIK3R1 PIK3R3 PJA2 PKIA PKNOX2 PLA2G6 PLAGL1 PLCB1 PLCE1 PLCH1 PLCH2 PLCL1 PLCL2 PLCXD3 PLEKHA6 PLEKHG1 PLEKHM3 PLEKHO1 PLPPR1 PLPPR2 PLPPR3 PLXNA2 PLXNA3 PLXNA4 PLXNC1 PNISR PNMA1 PNMA2 PNMA8A PNRC1 PODXL2 POGZ POLK POTEF POU2F2 POU3F2 POU3F3 POU3F4 POU6F1 POU6F2 PPARGC1A PPFIA2 PPIP5K2 PPM1D PPM1E PPM1K PPM1L PPP1R12B PPP1R1A PPP2R3A PPP2R5B PPP3CB PPP3CC PPP4R1 PRAF2 PRDM11 PRDM16 PRDM2 PRDM8 PREPL PRH1 PRKACA PRKACB PRKAR1A PRKAR2B PRKCE PRKD1 PRKN PRMT2 PRMT8 PROX1 PRR14 PRR4 PRSS23 PRSS27 PRTG PSD PSD2 PSD3 PTCH1 PTCHD4 PTEN PTGR3 PTMS PTPN5 PTPRD PTPRM PTPRN2 PTPRO PTPRQ PTX3 PUM2 PURG PVALEF PWWP3A PYGO1 QKI RAB11FIP3 RAB14 RAB22A RAB24 RAB27B RAB2A RAB30 RAB3A RAB3C RAB6B RAB8B RAB9B RABL2A RADX RAI1 RAI2 RALGAPA1 RALGAPA2 RALGDS RALYL RAPGEF2 RAPH1 RARB RASA1 RASA2 RASA4B RASSF2 RB1 RBM23 RBM4B RBM5 RC3H1 RC3H2 RCOR3 REEP1 RELN REM2 REV3L RFK RFTN2 RFX2 RFX3 RFX4 RGL1 RGMA RGMB RGS12 RGS2 RGS20 RHOB RHOBTB2 RHOBTB3 RICTOR RIMBP2 RIMS1 RIN2 RING1 RIOK3 RIPOR1 RNF103 RNF11 RNF130 RNF144A RNF146 RNF150 RNF157 RNF169 RNF180 RNF182 RNF185 RNF19A RNF24 RNPC3 ROBO1 ROPN1L RORB RPAIN RPS6KA5 RRAGB RSBN1 RSPH3 RTL5 RTL6 RTN1 RTN4RL1 RUFY3 RUNDC3A RUNDC3B RUNX1T1 RUSC2 S1PR1 SAMD14 SAMD5 SAMTOR SANBR SARAF SARM1 SCAMP5 SCAPER SCARB2 SCCPDH SCD5 SCG2 SCGN SCML1 SCML4 SCN2A SCN3A SCN3B SCOC SCRG1 SCRN3 SCRT1 SCUBE1 SCUBE3 SCYL2 SDCCAG8 SDK1 SDK2 SEC31B SECISBP2L SEMA3C SEMA5B SEMA6D SENP7 SEPTIN11 SEPTIN3 SERAC1 SERINC1 SERTAD2 SESN1 SESN3 SESTD1 SETBP1 SETD7 SEZ6L SGCD SGCE SGCZ SGIP1 SGSM2 SH2D3C SH2D4B SH3BGRL SH3BP5 SH3PXD2A SH3RF1 SHANK1 SHC2 SHF SHOC2 SHROOM3 SHTN1 SIAH3 SIK2 SIM1 SIPA1L2 SIRT2 SIX3 SKIDA1 SLAIN1 SLAIN2 SLC10A1 SLC10A7 SLC16A14 SLC16A9 SLC17A6 SLC1A2 SLC1A4 SLC25A12 SLC25A51 SLC25A53 SLC30A4 SLC32A1 SLC35F1 SLC3A1 SLC44A5 SLC45A2 SLC4A10 SLC4A4 SLC4A5 SLC4A8 SLC6A1 SLC6A16 SLC6A7 SLC7A9 SLC8A1 SLC8A3 SLC9A9 SLC9C2 SLCO1B1 SLCO5A1 SLIT1 SLIT2 SLITRK1 SLITRK2 SLITRK3 SLITRK5 SLITRK6 SMAD9 SMAP2 SMARCA2 SMARCC2 SMARCD3 SMARCE1 SMDT1 SMIM14 SMIM18 SMIM8 SMPD1 SMPD3 SMURF2 SNAP25 SNAP91 SNCAIP SNRK SNRPN SNTG1 SNX13 SNX4 SOAT1 SOBP SORBS2 SORCS3 SOS2 SOX1 SOX11 SOX21 SOX3 SOX4 SOX5 SOX6 SOX9 SP8 SPAG16 SPAG6 SPAG9 SPAST SPATA13 SPATA7 SPEF2 SPEN SPESP1 SPIRE1 SPMIP6 SPSB3 SPSB4 SRCIN1 SRGAP1 SRGAP3 SRRM3 SRRM4 SRSF12 SSBP2 SSH2 SST ST18 ST3GAL3 ST6GAL2 ST6GALNAC5 ST7 ST8SIA1 ST8SIA2 ST8SIA4 STAG3 STAM2 STAU2 STK39 STMN2 STMN4 STRIP1 STX12 STX7 STXBP1 STXBP5 SUSD6 SVBP SVOP SWT1 SYBU SYCP2 SYNE1 SYNE2 SYNJ1 SYNRG SYP SYT11 SYT13 SYT16 SYT17 SYT5 TACC1 TAFA1 TAFA2 TAGLN3 TANC2 TAOK1 TAOK3 TAS2R4 TASOR TBC1D12 TBC1D19 TBC1D9 TBCK TCAF1 TCEAL1 TCIM TCTN1 TECPR1 TENM2 TENM4 TERF2IP TESK1 TET2 TET3 TEX29 TGFB2 TGFBR1 THAP12 THAP6 THBS3 THRA THSD4 THSD7A TICAM2 TIMP2 TLCD3B TLE1 TLE4 TMEFF1 TMEFF2 TMEM106C TMEM121B TMEM131 TMEM14A TMEM150C TMEM169 TMEM170B TMEM175 TMEM178B TMEM186 TMEM196 TMEM232 TMEM255A TMEM263 TMEM35A TMEM47 TMEM59 TMEM59L TMOD2 TMPRSS11A TMPRSS11D TMSB15A TMSB15B TMTC2 TMX4 TNFAIP1 TNFRSF19 TNKS TNRC18 TNRC6C TOGARAM1 TOM1L2 TOP2B TOX TOX3 TP53BP1 TP53I11 TP53INP1 TPPP TPTE2 TRAFD1 TRAK1 TRAPPC11 TRAPPC9 TRDMT1 TRHDE TRIM2 TRIM24 TRIM36 TRIM44 TRIM67 TRIM8 TRIM9 TRIO TRIQK TRMT9B TRPS1 TSC22D1 TSHZ1 TSHZ2 TSPAN11 TSPAN18 TSPAN5 TSPAN7 TSPOAP1 TSPYL2 TSPYL4 TSTD2 TTBK1 TTBK2 TTC28 TTC3 TTC33 TTC7B TTC9B TTLL1 TTLL11 TTLL3 TTLL9 TTYH1 TUB TUBA1A TUBB3 TUBGCP4 TULP4 TUT4 TXNDC16 TXNIP UBAP1L UBC UBE2E3 UBE2J1 UBE2QL1 UBE3A UBL3 UBR3 UCN ULK2 UNC13C UNC5C UNC79 UNC80 USP11 USP20 USP3 USP30 USP33 USP40 USP47 VANGL2 VASH1 VAX1 VAX2 VCAM1 VCAN VEPH1 VEZF1 VEZT VIM VIPAS39 VPS13B VPS13C VPS16 VPS28 VPS39 VPS45 VPS50 VPS54 VWC2 WASF3 WASHC3 WBP1L WDFY3 WDR13 WDR17 WDR26 WDR31 WDR47 WDR7 WDR86 WIZ WLS WNT2B WNT5B WNT7A WSB1 XKR4 XKR7 XPA XPR1 XRN1 XRRA1 XYLT1 YAE1 YAF2 YIPF4 YIPF7 YPEL1 YPEL2 YWHAQ ZBED4 ZBED6 ZBTB10 ZBTB16 ZBTB18 ZBTB20 ZBTB26 ZBTB41 ZBTB46 ZBTB5 ZBTB6 ZBTB7C ZC2HC1A ZC3H12C ZC3H6 ZC3H8 ZCCHC12 ZCCHC14 ZDHHC15 ZEB1 ZEB2 ZFAND3 ZFAND5 ZFHX2 ZFHX3 ZFHX4 ZFP90 ZFPM2 ZFTA ZFY ZFYVE16 ZHX1-C8orf76 ZHX3 ZKSCAN1 ZKSCAN2 ZMAT1 ZMIZ1 ZMYND11 ZNF148 ZNF197 ZNF24 ZNF248 ZNF25 ZNF254 ZNF292 ZNF318 ZNF32 ZNF333 ZNF337 ZNF345 ZNF362 ZNF382 ZNF407 ZNF428 ZNF429 ZNF436 ZNF438 ZNF446 ZNF451 ZNF462 ZNF467 ZNF491 ZNF516 ZNF518A ZNF518B ZNF521 ZNF528 ZNF536 ZNF568 ZNF577 ZNF583 ZNF606 ZNF608 ZNF609 ZNF618 ZNF627 ZNF638 ZNF703 ZNF704 ZNF711 ZNF782 ZNF800 ZNF804A ZNF804B ZNF821 ZNF84 ZNF853 ZNF862 ZNF880 ZNF91 ZSCAN18 ZSCAN23 ZSWIM5 ZSWIM6

Column: Table1.XLSX-DOWN_High_aSyn_Neuron_vs_ESC-Gene
Caption: Click here for additional data file
Genes (1382): AASS AATF ABCC1 ABCE1 ABCF1 ABHD12B ABLIM1 ABRACL ACAA2 ACOT11 ACOT13 ACOT9 ACOXL ACTA1 ACTC1 ACTG2 ACTN1 ACTN3 ACTN4 ADAM19 ADAMTS12 ADAMTS19 ADAMTS20 ADAMTS4 ADAMTS8 ADAT2 ADCY2 ADM ADM2 AEN AFF1 AFP AGPAT2 AIMP2 AK4 AKAP1 AKAP12 AKR1C3 ALCAM ALDH1B1 ALDOA ALG2 ALG3 ALPL ALYREF AMD1 ANAPC1 ANKRD18A ANKRD33B ANOS1 ANXA11 ANXA2 ANXA3 ANXA5 ANXA7 AP1M2 APELA APOC1 APOE APOL2 APRT ARF6 ARFGEF3 ARHGAP1 ARHGAP18 ARHGAP22 ARHGAP23 ARHGAP26 ARHGAP45 ARHGAP8 ARHGEF10 ARID3A ARID3B ARPC1B ARPC4-TTLL3 ASS1 ATF7IP2 ATIC ATL3 ATP1A1 ATP5MC1 ATP8B1 AUNIP AURKA AURKAIP1 AURKB AXL B3GNT2 B3GNT7 B4GALT1 BACE2 BAG4 BAIAP2L1 BAK1 BAX BCAP31 BCAT1 BCCIP BCL2L12 BDNF BID BIRC5 BLM BNC2 BOLA3 BRCA2 BRIX1 BST2 BUB1 BUB1B BUB3 C10orf95 C13orf42 C14orf39 C18orf54 C1GALT1 C1QBP C1orf115 C1orf210 C2orf69 C6orf132 C6orf141 CABLES1 CALCB CALD1 CALN1 CALR CALU CAMKMT CAPG CAPN12 CAPRIN2 CARD11 CARM1 CARMIL1 CASP8 CATSPERB CAV1 CAVIN1 CAVIN3 CBLC CCDC137 CCDC141 CCDC150 CCDC51 CCDC69 CCDC80 CCDC86 CCHCR1 CCKBR CCL26 CCNA2 CCNB1 CCNE1 CCNF CCT4 CCT5 CCT6A CD109 CD24 CD2AP CD320 CD58 CD74 CD9 CDC123 CDC20 CDC37 CDC6 CDCA2 CDCA5 CDCA7 CDCA7L CDCP1 CDH1 CDH3 CDK18 CDK7 CDR2L CDS1 CEBPZ CEBPZOS CECR2 CENPP CENPQ CENPU CENPW CER1 CERS2 CFAP20DC CGN CGNL1 CHAF1A CHCHD10 CHCHD4 CHEK2 CHID1 CHML CHODL CHPF CHRM3 CHRNA5 CHST9 CHSY1 CKS1B CLDN10 CLDN4 CLDN6 CLEC3B CLMP CLSPN CLYBL CMBL CMSS1 CMTM6 CMTM7 CMTM8 CNDP2 CNIH4 CNMD CNN2 CNPY3 COA4 COA7 COBL COL14A1 COL18A1 COL1A1 COL1A2 COL23A1 COL25A1 COL26A1 COL8A1 COL9A3 COLGALT1 CORO2A COX7C CPNE8 CPVL CPXM2 CPZ CRABP1 CRIPTO3 CSE1L CSMD2 CSNK1G2 CTNNA3 CTSC CTSL CTSV CTTN CUZD1 CYB561 CYB5A CYB5R2 CYBA CYBRD1 CYCS CYP26A1 CYP2S1 CYP51A1 CYYR1 DARS1 DAXX DAZAP1 DAZL DBF4 DBF4B DBI DBNDD1 DCAF13 DCP2 DCUN1D5 DDI2 DDIAS DDT DDX18 DDX21 DDX27 DDX46 DDX54 DENR DEPDC1 DFFA DHCR24 DHCR7 DHFR DHRS3 DHX37 DIAPH1 DIAPH2 DIAPH3 DIPK1A DKC1 DLEU7 DLGAP5 DMKN DNA2 DNAAF5 DNAJC3 DNASE2 DNLZ DNMT1 DNMT3B DNTTIP2 DOCK5 DOCK9 DPH2 DPH5 DPPA4 DRC11 DSC2 DSCC1 DSG2 DSP DTX2 DTX3L DUSP6 EBNA1BP2 EBP EBPL ECE1 ECI2 EDA EDNRA EEF1B2 EEF2K EGFL7 EGLN3 EHD4 EIF2AK4 EIF2S2 EIF2S3 EIF3A EIF3B EIF3I EIF3J EIF4A3 EIF4EBP1 EIF4G1 EIF5A EIF5AL1 EIF5B ELAC2 ELK3 EMB EMG1 ENO1 ENPP1 ENTREP2 EOGT EPCAM EPHA1 EPHB4 EPHX1 EPHX3 EPPK1 EPS8L2 ERBB2 ERCC1 ERCC2 ERG ERICH2 ERP29 ERVMER34-1 ESCO1 ESF1 ESRP1 ETF1 ETS1 ETS2 ETV1 ETV4 EVC2 EXOSC1 EXOSC5 EXPH5 EZR F11R FABP5 FAH FAM111A FAM124A FAM162A FAM169A FAM222B FANCD2 FANCD2OS FANCI FANCL FAR2 FARSA FASTKD4 FAU FBL FBLIM1 FBLN1 FBXO27 FBXO5 FGD4 FGD5 FGF19 FGF2 FGFBP2 FGFR4 FHIP1A FHOD1 FILIP1L FKBP4 FKBP5 FLNA FLT1 FLT4 FNDC3B FOXD3 FOXH1 FOXM1 FOXN3 FOXO1 FOXRED2 FRAS1 FRAT2 FTSJ3 FUCA2 FUOM FXYD5 FZD5 FZD7 G3BP1 G6PC3 GABRA5 GADD45GIP1 GAL GALNT17 GALNT3 GALNT6 GALNT7 GAR1 GART GATAD2A GCLM GCNT4 GFPT2 GINS1 GINS4 GJA1 GJC1 GLB1L3 GLT8D2 GMDS GMNN GMPPA GNG12 GNGT1 GNL2 GNL3 GNL3L GNPNAT1 GOLPH3L GOT2 GPATCH4 GPC3 GPC4 GPD2 GPR160 GPR176 GPR3 GPS2 GPX3 GPX8 GRAMD2B GRB7 GRHL2 GRID2 GRN GRTP1 GRWD1 GSTO1 GSTP1 GTF2E1 GTF3A GTPBP4 GUCA1A GULP1 GXYLT2 GYG2 H1-3 H2AC12 H2AJ HAPLN3 HAS2 HAS3 HCCS HEATR1 HEBP2 HELLS HERC5 HK2 HLA-A HLA-C HLA-DOA HLA-E HMBS HMCN1 HMCN2 HMGA1 HMGN5 HMMR HMOX1 HNRNPAB HNRNPF HOMER1 HOOK1 HPN HPS1 HRH2 HS3ST3A1 HS3ST5 HSD17B12 HSP90AB1 HSP90B1 HSPA4 HSPA5 HSPA8 HSPA9 HSPD1 HSPE1-MOB4 HSPG2 HTATIP2 HTR7 HYCC1 HYOU1 HYPK IARS1 ICA1 ICAM3 ICMT ID3 IDO1 IER3 IFITM1 IFITM2 IFITM3 IFNLR1 IFRD2 IGF2BP1 IGFBP4 IGSF21 IL17RD IL27RA IL4R IMP4 IMPA2 INF2 IPO5 IQGAP1 IQSEC2 IRAK1 ISG20L2 ISOC2 ITGA1 ITGB5 ITM2A ITM2C ITPA ITPR2 ITPR3 ITPRIPL1 JADE1 JADE2 JAK3 JARID2 JPH1 JSRP1 KAT14 KCND2 KCNG3 KCNK1 KCNK5 KCNK6 KCNN2 KCNS3 KCTD8 KDF1 KDM2B KDR KHDC1 KHSRP KIAA0040 KIAA0825 KIF18B KIF1C KIF20A KIF20B KIF4A KLC3 KLHDC7A KLHL4 KLRG2 KNOP1 KPNB1 KRT18 KRT19 KRT8 KRTCAP3 L1TD1 LAD1 LAGE3 LAMA2 LAMC1 LAMC2 LAMC3 LAMP1 LAPTM4A LAPTM4B LARGE1 LARGE2 LARP1 LARS1 LCK LCTL LDHA LDLRAP1 LEFTY1 LGALS3BP LHFPL2 LHPP LHX4 LIAS LIN28A LITAF LLGL2 LMAN2 LMCD1 LPAR3 LPCAT1 LPL LRAT LRBA LRPAP1 LRRC8A LSG1 LSM3 LSR LY6E LYAR LYN M6PR MACC1 MAGOHB MAGT1 MAK16 MAL2 MAMDC2 MAN2A1 MAP2K1 MAP3K5 MAP7 MAP7D3 MARVELD2 MARVELD3 MATN1 MB21D2 MBOAT7 MBP MCM10 MCM3 MCM4 MCM5 MCM6 MCU MDH1 MDN1 ME1 MELK MESD MET METTL5 METTL8 MFGE8 MFHAS1 MGME1 MGMT MGST1 MID1IP1 MIF MIMS1 MIS18A MIS18BP1 MIX23 MLEC MMACHC MME MMP2 MRPL11 MRPL14 MRPL16 MRPL17 MRPL2 MRPL20 MRPL28 MRPL3 MRPL32 MRPL37 MRPL4 MRPL45 MRPL52 MRPS15 MRPS17 MRPS27 MRPS30 MRPS34 MRPS7 MRS2 MRTO4 MSH2 MT-ATP6 MT-ATP8 MT-CO2 MT-CO3 MT-CYB MT-ND2 MT-ND4 MT-ND4L MT-ND5 MT-ND6 MTA3 MTARC1 MTHFD1 MTHFD1L MTHFD2 MTHFS MUC3A MYADM MYBBP1A MYBL2 MYC MYH9 MYL12A MYL9 MYLK MYO19 MYO1C MYO5C MYOCD MYOF N4BP3 NAA15 NAA50 NACC1 NANOG NANOGP8 NAV2 NCAPD2 NCLN NDC1 NDUFB9 NECTIN2 NEK8 NFE2L3 NFKBIB NGF NIBAN1 NID1 NIFK NIP7 NKX3-1 NLGN4X NLGN4Y NLN NME1-NME2 NME2 NMRAL1 NMRK2 NOC2L NOC3L NOCT NOL11 NOLC1 NOP10 NOP16 NOP56 NOP58 NOPCHAP1 NPFFR2 NPM1 NQO1 NR2F6 NR5A2 NR6A1 NRP2 NSD1 NSUN5 NSUN7 NT5DC1 NT5DC3 NUCLEOLIN NUDC NUDT15 NUP155 NUP43 NUP50 NUS1 OCIAD2 OCLN OGFOD1 OLFML3 ORC6 OSBPL10 OSBPL3 OSCAR OSTF1 OTUD4 OVOL2 PA2G4 PABPC1 PAICS PAK1IP1 PALD1 PALM2AKAP2 PAMR1 PAPSS2 PARD6B PARP14 PATJ PAWR PCDH1 PCK2 PCNX2 PCOLCE PCOLCE2 PDCD11 PDF PDGFA PDHB PDIA3 PDIA4 PDIA5 PDIA6 PDK1 PDLIM1 PDPN PELP1 PERP PFAS PFN1 PGAM1 PGAM5 PGCKA1 PHACTR2 PHB1 PHB2 PHC1 PHF5A PHGDH PIEZO2 PIF1 PILRA PIM2 PIMREG PIP4K2A PKP2 PKP4 PLAAT3 PLCB3 PLD5 PLEKHG6 PLOD1 PLOD3 PLPP2 PLS1 PLS3 PLSCR1 PLXDC2 PMAIP1 PMEL PNO1 PNP PNPLA3 PNPLA6 PODXL POGLUT3 POLE2 POLQ POLR1B POLR1F POLR1G POLR3G POLR3K POMP POU5F1 POU5F1B PPAN PPARGC1B PPAT PPIB PPIC PPM1G PPM1H PPP1R16B PPP1R3B PPRC1 PPT1 PRDM14 PRDX1 PRDX3 PRDX4 PRDX6 PRELID1 PRIM2 PRKAR1B PRKCH PRKCQ PRKCSH PROCR PRPS2 PRR11 PRSS8 PRXL2C PSAT1 PSIP1 PSMA5 PSMB1 PSMB4 PSMB8 PSMD1 PSMD11 PSMD12 PSMD5 PSMD7 PSME3 PSMG1 PTBP1 PTBP3 PTER PTGES2 PTGES3 PTGR1 PTMA PTN PTPMT1 PTPN14 PTPRG PTRH2 PUM3 PUS1 PUS7 PXN PYCARD PYCR1 PYGO2 PYM1 QPCTL QPRT QSOX1 QTRT2 RAB11FIP1 RAB17 RAB34 RAB3B RABGGTB RAC3 RAD51AP1 RAN RANBP1 RANGAP1 RAP1GAP2 RAPGEF5 RARG RARRES2 RASGRF2 RASGRP2 RASL11B RASSF3 RBBP8 RBM47 RBMS1 RBPMS RBPMS2 RCC1 RCC2 RCL1 REXO2 RFC2 RFLNB RFWD3 RGL3 RHOH RIOK1 RIOX1 RIOX2 RNF144B RNF167 ROR1 RPF2 RPL10A RPL12 RPL22L1 RPL23A RPL24 RPL27 RPL27A RPL35 RPL35A RPL36AL RPL37 RPL38 RPL39L RPLP1 RPLP2 RPN1 RPN2 RPS10-NUDT3 RPS16 RPS20 RPS21 RPS24 RPS26 RPS29 RPS6 RPS7 RPSA RRAS2 RRBP1 RREB1 RRP15 RRP7A RUVBL2 RYR1 RYR2 S100A10 S100A11 SAE1 SALL4 SAMD12 SAPCD2 SAR1A SAV1 SBSPON SC5D SCARB1 SCD SCGB3A2 SCLY SCNN1A SCO1 SCPEP1 SDAD1 SDC1 SDC4 SDF2L1 SEC23IP SEC24D SEL1L3 SEMA6A SEPHS1 SERBP1 SERINC5 SERPINB9 SERPINE1 SERPINH1 SET SF3A3 SFRP2 SGO1 SGO2 SH2D3A SH2D4A SH3D19 SHCBP1 SHFL SHISA9 SHMT1 SHMT2 SINHCAF SIPA1L3 SIX4 SIX6 SKA3 SKIL SLC15A1 SLC16A1 SLC16A10 SLC16A12 SLC16A5 SLC19A1 SLC1A1 SLC1A5 SLC20A1 SLC24A2 SLC25A10 SLC25A21 SLC25A39 SLC25A5 SLC29A1 SLC2A1 SLC2A3 SLC31A1 SLC33A2 SLC35D4 SLC35F2 SLC38A2 SLC38A5 SLC39A1 SLC39A11 SLC39A14 SLC3A2 SLC44A1 SLC50A1 SLC5A6 SLC6A6 SLC7A1 SLC7A11 SLC7A3 SLC7A5 SLC7A8 SLC9C1 SLCO4A1 SLFN12 SLIRP SMAD7 SMARCD2 SMCO4 SMOC2 SMPDL3B SMS SNRNP40 SNRPA SNRPB SNRPD1 SNRPG SNTB1 SNTG2 SNX5 SNX8 SOCS1 SOCS2 SORL1 SOX13 SP110 SPAG5 SPATS2L SPC24 SPCS3 SPDL1 SPIB SPINT1 SPOCK3 SPP1 SPRY1 SPRY4 SRBD1 SRD5A3 SRP19 SRPRB SRRM1 SS18L2 SSB SSBP1 SSC4D SSR3 ST14 ST6GAL1 STAC STARD7 STAT6 STC1 STC2 STEAP1B STEAP3 STIL STOM STT3A STX3 STYX SUCLG2 SUPT16H SURF2 SURF4 SWAP70 SYNGR2 SYNJ2 SYNPO2 SYPL1 TACC3 TAF1D TAF4B TAFA4 TAGLN TAGLN2 TAP2 TAPBP TARS1 TBC1D4 TC2N TCF7L1 TCN2 TCOF1 TDRP TEAD2 TEAD4 TEC TEK TENT5B TERF1 TERT TES TESMIN TFPI TGFBR2 TGIF1 THBS1 THOC3 THRAP3 THY1 TIMCC TIMM13 TIMM23 TIMM44 TIMM50 TIMM8A TIMP4 TJP2 TK1 TKT TLCD1 TLN2 TM4SF18 TMA16 TMBIM1 TMC6 TMED2 TMEM120B TMEM126B TMEM132D TMEM26 TMEM63A TMEM97 TMTC3 TNFAIP2 TNFAIP8 TNFRSF10A TNFRSF10D TNFRSF12A TNFRSF13C TNFRSF21 TNFRSF8 TNIP2 TNNI3 TNNT1 TOMM40 TOMM7 TOR1A TP53 TPCN1 TPI1 TPM1 TPM2 TPM3 TPM4 TPO TPP2 TPST2 TPX2 TRAF2 TRAF5 TRAM2 TRAP1 TREX2 TRIM14 TRIM22 TRIM56 TRIM6-TRIM34 TRIM71 TRIML2 TRIP10 TRIP13 TRIP6 TRMT1 TRNP1 TRPM3 TRPM6 TSLIG3A TSR1 TTI2 TTLL12 TUBA1C TUBA4A TUBB6 TUFM TXLNG TXN TXNDC17 TXNDC5 TYW3 UACA UBE2C UBE2E2 UBE2K UBE3D UCK2 UGP2 UGT3A2 UGT8 UMPS UNC5B UNC5D UNC93B1 UNG UQCC3 UQCRH URB1 URB2 USO1 USP10 USP2 USP44 USP53 UST UTP11 UTP14A UTP15 UTP18 UTP20 UTP4 VAMP8 VANGL1 VASH2 VASP VAV3 VCL VDAC1 VRK2 VRTN VSIG10 VSNL1 VWA1 VWDE WDHD1 WDR12 WDR4 WDR43 WDR75 WDR89 WFDC2 WFDC3 WWC2 XBP1 XPO1 XPOT XRCC2 XTBD1 YARS1 YBX3 YES1 ZBTB3 ZC3HAV1 ZDHHC12 ZFP36L2 ZIC2 ZIC3 ZIC5 ZMAT4 ZMPSTE24 ZMYM1 ZMYND8 ZNF101 ZNF121 ZNF165 ZNF215 ZNF331 ZNF398 ZNF483 ZNF587B ZNF761 ZNF813 ZNF90 ZNRD2 ZNRF3 ZSCAN10 ZWINT ZYX
